Paper: PMC13664454
Source: Rummagene, which extracts columns of genes from supplementary tables. Genes are given as human symbols even where the study used another organism, and not in the table's order.

Column: v1.xml-Table_3-Target
Genes (7): ACSL5, ASS1, DHCR7, FASN, IDO1, SCD, SQLE
